Paper: PMC12689520
Source: Rummagene, which extracts columns of genes from supplementary tables. Genes are given as human symbols even where the study used another organism, and not in the table's order.

Column: DataSheet1.pdf-10-KEGG
Genes (5): MCM3, MCM6, MSH2, RFC1, RPS2
